Source: Rummagene, which extracts columns of genes from supplementary tables. Genes are given as human symbols even where the study used another organism, and not in the table's order.

Genes (1129): AATF, ACTN4, ADNP, AFF1, AFF4, AGT, AHCTF1, AIMP1, AIP, AIRE, ALYREF, AMBN, AMELX, AMELY, AMH, ANGPT1, ANGPT2, ANGPTL3, ANKRD1, ANKRD42, APBB1, AREG, ARID1A, ARID1B, ARID3B, ARID4A, ARID4B, ARID5A, ARID5B, ARNT, ARNT2, ARRB1, ARTN, ASB11, ASB9, ASCC1, ASCL2, ASCL5, ASH1L, ASH2L, ASXL1, ATF1, ATF2, ATF3, ATF4, ATF5, ATF6, ATF6B, ATF7, ATMIN, ATN1, ATOH1, ATXN1, BACH1, BACH2, BARX2, BATF, BATF2, BATF3, BCL10, BCL11A, BCL11B, BCL3, BCL6, BCL6B, BCLAF1, BCOR, BDNF, BHLHA15, BHLHE40, BHLHE41, BMAL1, BMI1, BMP10, BMP15, BMP2, BMP4, BMP5, BMP6, BMP7, BNC1, BORCS8-MEF2B, BPTF, BRCA1, BRCA2, BRD7, BRF1, BRMS1, BTC, BTG1, C5, CALR, CAND1, CARHSP1, CARM1, CASP8AP2, CAVIN1, CBFA2T2, CBFA2T3, CBFB, CBL, CBX1, CBX2, CBX3, CBX4, CBX5, CC2D1A, CCAR1, CCL11, CCL15, CCL18, CCL19, CCL2, CCL21, CCL22, CCL3, CCL3L3, CCL4, CCL5, CCL7, CCN2, CCN3, CCN5, CCN6, CCND1, CCNE1, CCNT1, CCNT2, CD40LG, CD70, CDKN2A, CDKN2B, CDX1, CDX2, CEBPA, CEBPB, CEBPD, CEBPE, CEBPG, CERS2, CERS4, CERS5, CGGBP1, CIAO1, CIITA, CITED2, CITED4, CKLF, CLEC11A, CLOCK, CMTM4, CMTM6, CMTM7, CMTM8, CNBP, CNOT7, CNOT9, CNTF, COMMD3-BMI1, COPS5, CREB1, CREB3, CREB3L1, CREB3L2, CREB3L3, CREB3L4, CREBBP, CREBZF, CREM, CRH, CRIPTO, CRLF1, CRTC1, CSF1, CSF2, CSF3, CSHL1, CTBP2, CTCF, CTCFL, CTF1, CTNNB1, CUX1, CX3CL1, CXCL1, CXCL10, CXCL11, CXCL12, CXCL13, CXCL14, CXCL16, CXCL2, CXCL3, CXCL5, CXCL8, CXCL9, CXXC1, CYLD, DACH1, DACH2, DAXX, DBP, DDIT3, DDX20, DEK, DEPDC1, DKK1, DKK3, DLX3, DLX4, DMRT1, DMTF1, DNAJB1, DNAJB6, DNMT3L, DRAP1, DTX1, E2F1, E2F2, E2F3, E2F4, E2F5, E2F6, E2F7, E2F8, E4F1, EAF1, EAF2, EBF1, EBF3, EBF4, EBI3, ECSIT, EDN1, EDN2, EED, EGF, EGR1, EGR2, EGR3, EGR4, EHF, EHMT1, EHMT2, ELF1, ELF3, ELF4, ELF5, ELK1, ELK3, ELK4, ELL, ELL2, ELOA, ELOB, ELOC, EOMES, EP300, EPAS1, EPGN, EPO, EREG, ERG, ESRRA, ESRRB, ESX1, ETS1, ETS2, ETV1, ETV3, ETV4, ETV5, EZH2, FAM3B, FANK1, FASLG, FEM1A, FERD3L, FEV, FEZF1, FGF1, FGF10, FGF13, FGF14, FGF18, FGF19, FGF2, FGF21, FGF3, FGF4, FGF7, FGF8, FGF9, FHL2, FLI1, FLT3LG, FOS, FOSB, FOSL1, FOSL2, FOXA1, FOXA2, FOXA3, FOXC1, FOXC2, FOXD1, FOXD3, FOXF1, FOXF2, FOXG1, FOXK2, FOXL1, FOXL2, FOXM1, FOXN1, FOXN2, FOXN3, FOXN4, FOXO1, FOXO3, FOXO4, FOXO6, FOXP1, FOXP3, FOXQ1, FUBP1, FUBP3, FUS, GABPA, GAS6, GATA1, GATA2, GATA3, GATA4, GATA5, GATA6, GATAD2A, GATAD2B, GBX2, GDF11, GDF15, GDF2, GDF9, GDNF, GFI1, GFI1B, GH1, GHRL, GLI1, GLI2, GLI3, GLIS2, GMFG, GMNN, GON4L, GPS2, GRHL2, GRIP1, GRN, GRP, GSC, GTF2B, GTF2F2, GTF2H1, GTF2H2, GTF2H4, GTF2I, GTF2IRD1, GTF3A, H2AX, HAND1, HAND2, HBEGF, HBP1, HCFC1, HDAC1, HDAC10, HDAC11, HDAC2, HDAC3, HDAC4, HDAC5, HDAC6, HDAC7, HDAC8, HDAC9, HDGF, HELZ2, HES1, HES3, HES6, HES7, HESX1, HEXIM1, HEY1, HGF, HHEX, HIC1, HIF1A, HIF3A, HINFP, HIVEP2, HLTF, HLX, HMG20A, HMGA1, HMGB1, HMGN1, HNF1A, HNF1B, HNF4A, HNRNPD, HOXA1, HOXA10, HOXA11, HOXA13, HOXA2, HOXA3, HOXA4, HOXA5, HOXA7, HOXA9, HOXB13, HOXB4, HOXB5, HOXC6, HOXD10, HSF1, HSF2, HTATIP2, HTT, HUWE1, ID1, ID2, ID3, ID4, IFI16, IFNA17, IFNA2, IFNA4, IFNB1, IFNE, IFNG, IFNK, IFNL1, IFNL3, IFNW1, IGF1, IGF2, IKZF1, IKZF2, IKZF3, IKZF4, IL10, IL11, IL12A, IL12B, IL13, IL15, IL16, IL17A, IL17B, IL17D, IL17F, IL18, IL19, IL1A, IL1B, IL1RN, IL2, IL20, IL21, IL22, IL23A, IL24, IL25, IL27, IL3, IL32, IL33, IL36B, IL36RN, IL37, IL38, IL4, IL5, IL6, IL7, IL9, ILF2, ILF3, ING1, ING4, INHA, INHBA, INHBE, IRF1, IRF2, IRF2BP1, IRF2BP2, IRF3, IRF4, IRF5, IRF6, IRF7, IRF8, IRF9, IRX5, IRX6, ISX, JADE1, JAG1, JAG2, JARID2, JDP2, JMY, JUN, JUNB, JUND, KAT2B, KAT5, KCNIP3, KDM5A, KDM5B, KEAP1, KIDINS220, KITLG, KLF1, KLF10, KLF11, KLF12, KLF13, KLF15, KLF16, KLF17, KLF2, KLF3, KLF4, KLF5, KLF6, KLF7, KMT2D, LBH, LBX1, LCOR, LDB1, LEF1, LEP, LHX1, LHX6, LIF, LIMD1, LITAF, LMO1, LMO2, LMX1A, LMX1B, LRRFIP1, LTA, LTBP4, LYL1, MAF, MAFA, MAFB, MAFF, MAFG, MAFK, MAGED1, MAML1, MAML2, MAML3, MAX, MAZ, MBD1, MBD2, MDK, MDM2, MDM4, MECOM, MECP2, MED1, MED12, MED13, MED15, MED16, MED21, MED24, MED26, MED30, MED4, MED7, MEF2A, MEF2C, MEF2D, MEIS1, MEIS2, MEN1, MEOX2, MIB2, MIF, MITF, MLIP, MLLT3, MLX, MLXIP, MLXIPL, MMS19, MNT, MRTFA, MRTFB, MSC, MSGN1, MST1, MSTN, MSX2, MTA1, MTA2, MTA3, MTDH, MTF1, MTF2, MTPN, MXD1, MXD3, MXD4, MXI1, MYB, MYBL1, MYBL2, MYC, MYCBP, MYCL, MYCN, MYF5, MYF6, MYNN, MYOCD, MYOD1, MYRF, N4BP2L2, NAB1, NAB2, NACC2, NAMPT, NANOG, NCOA1, NCOA2, NCOA3, NCOA4, NCOA6, NCOR1, NCOR2, NDN, NEO1, NEUROD1, NEUROG1, NEUROG3, NFAT5, NFATC1, NFATC2, NFATC3, NFATC4, NFE2L1, NFE2L2, NFE2L3, NFIA, NFIL3, NFKB1, NFKB2, NFKBIA, NFKBIB, NFKBID, NFKBIE, NFKBIZ, NFX1, NFYA, NFYB, NFYC, NGF, NHLH2, NIBAN2, NKAP, NKRF, NKX1-2, NKX2-1, NKX2-3, NKX2-5, NKX3-1, NKX3-2, NKX6-1, NLRC5, NMI, NOC2L, NODAL, NOG, NOLC1, NONO, NOSTRIN, NOTCH1, NOTCH2, NOTCH3, NPAS2, NPM1, NRF1, NRG1, NRG2, NRG4, NRIP1, NRL, NSD1, NTF3, NTF4, NTN1, NUPR1, OGN, OLIG2, ONECUT1, ONECUT2, OSGIN1, OSM, OSTF1, PA2G4, PAWR, PAX3, PAX4, PAX5, PAX7, PBX1, PBX2, PBX3, PCBP3, PCGF2, PDGFA, PDGFB, PDGFC, PDGFD, PDLIM1, PDX1, PER1, PEX14, PF4, PFDN5, PGF, PHB1, PHB2, PHF1, PHF12, PHF6, PIAS1, PIAS2, PIAS4, PITX2, PKNOX2, PLAG1, PLAGL1, PML, POU2AF1, POU2F1, POU2F2, POU4F2, POU4F3, POU5F1, PPARGC1A, PPARGC1B, PPBP, PPP1R13L, PPRC1, PRDM1, PRDM14, PRDM16, PRDM2, PRDM4, PRDM5, PRL, PROK1, PROP1, PROX1, PRRX1, PSMC3IP, PSMC5, PSMD10, PTGES2, PTN, PTTG1, PURA, PURB, PYCARD, RAD21, RAX, RB1, RBBP5, RBCK1, RBFOX2, RBL1, RBM14, RBM39, RBPJ, RBPJL, RCOR1, REG1A, REL, RELA, RELB, RFX2, RFX4, RFX5, RFXANK, RFXAP, RING1, RNF14, RNF2, RNF6, RRP1B, RSF1, RUNX1, RUNX1T1, RUNX2, RUNX3, RUVBL1, RUVBL2, RYBP, SALL2, SALL3, SAP18, SATB1, SATB2, SCAI, SCGB1A1, SCML2, SERTAD1, SERTAD2, SF1, SHOX, SHOX2, SIAH2, SIM1, SIM2, SIN3A, SIN3B, SIRT1, SIRT2, SIX2, SIX5, SKI, SKIL, SMAD1, SMAD2, SMAD3, SMAD4, SMAD5, SMAD7, SMARCA1, SMARCA2, SMARCA4, SMARCA5, SMARCB1, SMARCC1, SMARCC2, SMARCD1, SMARCE1, SMYD1, SNAI1, SNAI2, SNAI3, SNW1, SOSTDC1, SOX1, SOX10, SOX11, SOX12, SOX14, SOX17, SOX18, SOX2, SOX3, SOX4, SOX8, SOX9, SP1, SP100, SP110, SP2, SP3, SP4, SP6, SPDEF, SPEN, SPI1, SPIB, SPIC, SPP1, SPRED2, SPZ1, SQSTM1, SRA1, SRCAP, SREBF1, SREBF2, SRF, SRSF2, SRY, SS18, SSBP2, SSRP1, STAT1, STAT2, STAT3, STAT4, STAT5A, STAT5B, STAT6, SUB1, SUPT16H, SUPT4H1, SUPT5H, TADA3, TAF1, TAF10, TAF12, TAF3, TAF4, TAF4B, TAF5, TAF6, TAF9, TAL1, TARDBP, TAX1BP3, TBL1X, TBL1XR1, TBP, TBPL1, TBR1, TBX1, TBX19, TBX2, TBX20, TBX21, TBX22, TBX3, TBX5, TCEAL7, TCF12, TCF20, TCF21, TCF3, TCF4, TCF7, TCF7L1, TCF7L2, TCFL5, TCL1A, TDP2, TEAD1, TEAD4, TEF, TERF2, TFAM, TFAP2A, TFAP2C, TFAP4, TFCP2L1, TFDP1, TFE3, TFEB, TFEC, TGFA, TGFB1, TGFB1I1, TGFB2, TGFB3, TGIF1, TGIF2, TGIF2LX, THAP1, THOC1, THPO, THRAP3, TIAL1, TIMP1, TLE1, TLE4, TLX1, TNF, TNFSF10, TNFSF11, TNFSF12, TNFSF13, TNFSF13B, TNFSF14, TNFSF15, TNFSF18, TNFSF4, TNFSF8, TNFSF9, TOB1, TOX, TOX2, TP53, TP53BP1, TP63, TP73, TRERF1, TRIM24, TRIM25, TRIM27, TRIM28, TRIM29, TRIM33, TRPS1, TRRAP, TSC22D1, TSC22D3, TSG101, TSHZ3, TSLP, TWIST1, TWIST2, TXLNA, UBE2V1, USF1, USF2, UXT, VAV1, VAV2, VAV3, VDR, VEGFA, VEGFB, VEGFC, VEGFD, VEZF1, VGF, VHL, WBP2, WDR5, WNT1, WNT2, WNT3A, WNT4, WNT5A, WNT7A, WT1, WTIP, WWTR1, XBP1, XPC, YAP1, YBX1, YBX3, YEATS4, YY1, YY2, ZBED2, ZBED6, ZBTB14, ZBTB16, ZBTB17, ZBTB18, ZBTB20, ZBTB32, ZBTB33, ZBTB38, ZBTB46, ZBTB48, ZBTB49, ZBTB5, ZBTB7A, ZBTB7B, ZBTB7C, ZEB1, ZEB2, ZFAT, ZFHX3, ZFP36, ZFP57, ZFP90, ZFP91, ZFPM1, ZFPM2, ZGPAT, ZHX2, ZIC1, ZIC2, ZKSCAN3, ZKSCAN5, ZMIZ1, ZMIZ2, ZMYND8, ZNF100, ZNF134, ZNF143, ZNF148, ZNF200, ZNF202, ZNF207, ZNF224, ZNF24, ZNF254, ZNF281, ZNF282, ZNF300, ZNF302, ZNF322, ZNF335, ZNF350, ZNF366, ZNF367, ZNF382, ZNF384, ZNF395, ZNF429, ZNF43, ZNF431, ZNF433, ZNF460, ZNF467, ZNF496, ZNF521, ZNF613, ZNF646, ZNF710, ZNF746, ZNF85, ZNF91, ZSCAN1, ZSCAN31, ZSCAN32, ZSCAN4
Column: JEM_20221437_TableS9.xlsx-IPA_HFHSvsChow-Unnamed_2; JEM_20221437_TableS10.xlsx-Count_IPA_upstream_regulators-Table_S10_Count_of_cell_types_shared_the_upstream_regulators_of_IPA_analyses_Descriptive_statistics_are_provided
Caption: the DEGs between all chow diet and HFHS diet cell populations (Tables S8 and **S9**)  shows IPA analysis of upstream regulators of each intestine cell type  Click here for additional data file

Paper: PMC10038833
